Paper: PMC13606250
Source: Rummagene, which extracts columns of genes from supplementary tables. Genes are given as human symbols even where the study used another organism, and not in the table's order.

Column: v1.xml-Table_1-FABP_Protein
Genes (10): FABP1, FABP12, FABP2, FABP3, FABP4, FABP5, FABP6, FABP7, FABP9, PMP2
